Paper: PMC5214981
Source: Rummagene, which extracts columns of genes from supplementary tables. Genes are given as human symbols even where the study used another organism, and not in the table's order.

Column: NIHMS789776-supplement-1.docx-0-cDNA_Name
Caption: For additional materials and methods, please see **Supplemental Information**
Genes (10): BMP2, CXCL1, IRX3, CDKN2A, LTB4R, BATF, CDKN2B, CDH1, MXI1, LTA
